Source: Rummagene, which extracts columns of genes from supplementary tables. Genes are given as human symbols even where the study used another organism, and not in the table's order.

Genes (17): BMP5, FOSL1, FOXN4, KLF4, LHX8, LMX1A, MAFF, NFATC2, PBX3, PCBP3, RARB, RFX2, RORB, TFEC, TLE4, WWTR1, ZMAT3
Column: jitc-14-1-s003.pdf-1-IRF8

Genes (18): AFF3, ATF3, DDB2, ELF1, ESRRB, GRHL1, GTF2B, ID4, ISL1, JDP2, KLF12, NFATC1, NR2F1, NR3C1, PAX3, ROCK2, STAT3, TP63
Column: jitc-14-1-s003.pdf-1-ESRRG

Genes (6): BACH2, GLI3, HLF, NR1H4, NR6A1, STAT4
Column: jitc-14-1-s003.pdf-2-Unnamed_3

Genes (83): AGT, AMH, APLNR, AVP, BRD2, BTLA, CALCR, CCK, CD40, CD70, CRH, CRYGC, CSF3, EDA, EGF, ENHO, EPO, FASLG, FLT3, GCG, GDNF, GHRH, GIPR, GNRH1, GRN, HCRT, HGF, IGF1, IL10, IL16, IL17A, IL1A, IL2, IL4, IL6, KISS1, KIT, LEP, LHB, LIFR, LTA, MIF, MSTN, NAMPT, NGF, NMU, NPFF, NPR1, NPR2, NPY, NTS, OSM, OSTN, OXT, PMCH, PRL, PRLH, PROS1, PSAP, PTH, PTN, QRFP, RNASE2, SCGB3A2, SCT, SPP1, THPO, TNF, TNFRSF4, TNFRSF8, TNFRSF9, TNFSF10, TNFSF11, TNFSF12, TNFSF13B, TNFSF14, TNFSF15, TNFSF18, TRH, UCN, UTS2, VEGFA, VIP
Column: jitc-14-1-s018.xlsx-S12-Unnamed_2

Paper: PMC12815078
